Paper: PMC2721357
Source: Rummagene, which extracts columns of genes from supplementary tables. Genes are given as human symbols even where the study used another organism, and not in the table's order.

Column: BTT-2-205.nxml--Antigen
Caption: than 25 different proteins sharing the GPI-anchoring system have been described on blood cells (**Table 1**)  Glycosyl-phosphatidyl inositol (GPI)-linked proteins on blood cells and their functionCD14CD16CD24CD48CD52CD55CD58CD59CD66bCD66cCD73CD87CD90CD108CD109CD157ACHENAPPrPcTRAIL R-3ULBPsPRV-1NB1/NB2JMHHolley GregoryDombrockYTPlatelet GP500Platelet GP175
Genes (19): ACHE, BST1, CD109, CD14, CD177, CD24, CD48, CD52, CD55, CD58, CD59, CEACAM6, CEACAM8, CTNNBL1, NT5E, PLAUR, PRNP, SEMA7A, THY1
